Paper: PMC12214817
Gene lists read by software from the paper's tables and supplementary files (Rummagene). Names were converted to human gene symbols, whatever the organism studied; row order is not kept.

Column: 41598_2025_Article_4176.nxml-Table_2-HGNC
Genes (33): ADCYAP1R1 ANGPTL7 ASCL1 BEGAIN BMPER CARTPT CCDC80 CD248 CIART CLEC2L CSMD2 DMGDH FAM163B FOS KCNMB2 MAFA MOCOS MYH6 NKX2-2 NPTX1 PAMR1 PCP4 PCSK1 PTPN5 RGS4 SERPINA1 SERTM1 SPP1 TXNIP VIPR2 WDR86 WFDC1 WNT11

Column: 41598_2025_4176_MOESM1_ESM.xlsx-Supplementary_Table_S6-Unnamed_1
Genes (195): ABHD11 ABI1 ADIPOQ AMOTL1 ANGPT1 ANXA3 APC APOD APOE APOL1 APPL1 ARHGEF7 ARL2BP ARPIN ATP6V1C1 BAG3 BIN3 BLOC1S2 CAAP1 CADM1 CADM3 CARS1 CCDC102A CCDC12 CCDC28B CCDC47 CCDC51 CCPG1 CD200 CDR2 CEBPD CHCHD4 CHGA CHST12 CIZ1 CLDN4 CLEC3B CLIC2 CLPP CLU COPS3 COPS7A CORO1A COX4I1 CRYZL1 CTSD DCLK1 DCXR DDB1 DDX5 DHRS11 DKKL1 DYNC2I1 E2F4 EDC4 EEF1E1 EFNA1 EHBP1L1 EIF3A EIF4A1 FAM234A FARSA FILIP1L FTH1 G3BP1 G3BP2 GATD3 GBF1 GDA GEMIN2 GLIPR2 GNG12 GPC4 GTF2I HDAC1 HIBADH HMGA1 HMGB3 HNRNPA1 HP HSPH1 IFIT5 IFT27 ILK IMPA1 ITPA KHDRBS1 KIF3B KRAS KRT18 LHPP LIMA1 LRG1 LRRC47 LRRC59 MAGI1 MATR3 MCEE MCFD2 METTL26 MKRN1 MOB1A MRPL41 MSH2 MTA2 MTFR1L MTHFS MTURN NAPRT NDUFA7 NDUFA8 NDUFS5 NOP2 NPTN NUDT5 OGA PACSIN1 PAK2 PAK3 PALS1 PBX1 PCBP1 PCDH7 PCDHA13 PCF11 PCYOX1 PDCD6IP PDCL PDIA5 PGAM2 PHPT1 PIN1 PLBD2 PLS3 PMVK PPIG PRPF18 PSMA2 PSMC3 PSME3 PSME3IP1 PTPRK PTRH2 RAD23A RBMX RGN RHOG RP2 RPAP3 RPL11 RPL31 RPL36 RPRD1A RPS18 RSU1 S100A13 SAA1 SAP18 SCP2 SCUBE1 SDF2L1 SEL1L SERPINA7 SH2D4A SH3BP5L SLC25A6 SLC7A6OS SLC9A9 SMS SNU13 SNX18 SPAG17 SRRT SRSF4 SRSF5 TARS1 TBCC TBX3 THSD7A TMEM106B TMUB1 TPBG TPMT TUFM UBE2V1 UBFD1 UBTF UCHL1 UQCC2 UQCRC2 UQCRQ VDAC3 VNN1 YIPF5 ZW10
